Source: Rummagene, which extracts columns of genes from supplementary tables. Genes are given as human symbols even where the study used another organism, and not in the table's order.

Genes (76): OPTN, SCARB2, SPATS2L, PARP9, PSMB9, MT1H, CES1, ADM, NT5C3A, CYTH1, SERPINB9, TRIM38, VAMP5, ABTB2, SLC15A3, SAMD4A, DCP1A, PSMF1, PXK, PMAIP1, CDKN1A, CASP7, FZD5, LIPA, ARG2, JAK2, MAP3K14, ULK4, NUP50, TRIM14, CYP1B1, PI4K2B, ADPRS, APOL3, TNFRSF10A, GBP5, PLIN2, ARHGEF3, RIMKLB, TYMP, KIAA0040, GIMAP2, SLC1A1, ATP10A, LAMP3, UNC93B1, ACSL1, APOL1, PARP14, YLPM1, ANXA2R, IFIT2, OAS2, DEFB1, DYNLT1, TLK2, RNF213, CMTR1, NDC80, TRIM21, SIRPA, AMPH, BLVRA, TIMP1, VMP1, DUSP5, PPM1K, UBE2L6, FNDC3B, CHMP5, TOR1B, TXNIP, LGALS9, SAMHD1, TNFAIP3, APOBEC3A
Column: ppat.1010464.s011.xlsx-Table_5_Antiproliferative_hits-A549ΔSTAT1-SunTag_ACE2
Caption: ISGs with putative antiproliferative effects.(XLSX)  Click here for additional data file

Genes (22): TNFRSF10A, GALNT2, CDKN1A, SLC25A28, MT1H, ZCCHC2, C1QL1, TRIM25, SOCS2, PXK, JAK2, APOBEC3A, ZNFX1, OAS1, HELZ2, RNF213, HSH2D, LAP3, UBE2L6, SAMD9, SAV1, RET
Column: ppat.1010464.s011.xlsx-Table_5_Antiproliferative_hits-A549-SunTag_ACE2
Caption: ISGs with putative antiproliferative effects.(XLSX)  Click here for additional data file

Genes (8): GBP1, ERLIN1, LY6E, TRIM25, CD74, ADPRS, OAS1, CTSS
Column: ppat.1010464.s012.xlsx-CRISPRa-Unnamed_0
Caption: one-sided paired ratio Student’s t-test, with p values < 0.05 considered to be significant (**S6 Table**)  Validation experiment statistical testing p values.(XLSX)  Click here for additional data file

Genes (8): CD74, OAS3, ADPRS, OASL, CTSS, LY6E, OAS2, TRIM25
Column: ppat.1010464.s012.xlsx-cDNA_ORFs-Unnamed_0

Genes (414): IMPA2, C6orf62, NCOA7, RGS1, USP18, PDGFRL, N4BP1, LAP3, DHX58, DDX3X, ALYREF, DCP1A, PLIN2, SQLE, MCL1, PLAUR, EPSTI1, NCF1, SPATS2L, ADAMDEC1, RPL22, TXNIP, GIMAP2, ATP10D, MT1F, SCARB2, RAB27A, HERC6, VMP1, CX3CL1, CYTH1, NLRC5, IFI44, PDK1, PLA1A, PTMA, RBM25, RETREG1, IL22RA1, CHMP5, TDRD7, STARD5, TRIM38, BLVRA, RASGRP3, BCL2L13, PSMB9, DTX3L, TAGAP, OAS3, C4orf33, ZNFX1, MT2A, C17orf67, CCL8, TRIM5, BUB1, ZBP1, GMPR, KIAA0040, CD69, OPTN, TAP1, ZC3HAV1, AKT3, GALNT2, GDF15, CCL2, MT1M, ADGRE1, TNFAIP6, PMAIP1, SLC25A30, LRG1, TRIM25, ALDH1A1, ISG15, HK2, CCNA1, PRKD2, LGALS3, CES1, STS, S100A8, ISG20, GLIPR2, CTSS, OAS2, RNASE4, CXCL10, ODC1, PML, SOCS2, JADE2, DYNLT1, DUSP5, NID2, APOL2, ANKRD22, GBA3, ARHGEF3, PCGF5, NT5C3A, SPTLC2, IL17RB, NUP50, PRAME, FNDC3B, MVB12B, CMTR1, MT1G, ACSL1, PNRC1, PTPRH, OGFR, ST3GAL4, PUS1, TRIM21, ENDOD1, UNC93B1, TMEM51, MUC16, LAMP3, SCO2, CDKN1A, TLR3, SAT1, PLEKHA4, OAS1, TRIM31, DEFB1, MAP3K5, ANKFY1, APOL6, ARG2, BCL2L14, PHF11, GLRX, CFB, MYOF, ATP10A, IFITM3, IL15, CYP1B1, PPM1K, PARP12, PNPT1, C1S, IFIT1, GPATCH11, HAPLN3, TF, CXCL9, PARP10, WHAMM, IL18BP, TNFAIP3, RTCB, GZMB, RASGEF1B, CMPK2, APOL1, IDO1, PSMB8, NAMPT, NOD2, MTHFD2L, SPSB1, SERPINB9, TRIM56, CLEC4D, OASL, FST, FUT4, MX2, SLFN12, TRIM22, CLEC2B, SAV1, CFLAR, BCL3, TRIM34, CASP1, C1R, LDLR, IFIT3, HPSE, RNF19B, TREX1, GCA, CCND3, FBXO6, FZD5, CDK18, SLC15A3, DDIT4, CD163, ANXA2R, PSMB10, MOB3C, TRANK1, SIRPA, RNF213, ABLIM3, CTSL, IFI35, IFI44L, FAM241A, GBP1, FNDC4, GBP5, TAPBPL, CASP7, GBP4, UPP2, EIF3L, ZCCHC2, DHRS2, SAA1, AHNAK2, CASP4, NDC80, CEACAM1, AIM2, MT1H, CD9, RNF24, RP2, BLZF1, GTPBP2, IFIT2, NRN1, NAPA, TMEM268, UBE2L6, CDK17, GEM, VAMP5, TAP2, IFI27, BTN3A1, RNF114, TOR1B, ULK4, G6PC1, IL1RN, LCN2, IFITM2, PSMF1, HELZ2, UBA7, FFAR2, APOBEC3A, IGFBP2, GBP3, ERLIN1, FLT1, CD80, CCR1, GJA4, RSAD2, RIMKLB, TMEM255A, SOCS1, CASP8, P2RY6, ADAR, MCOLN2, LMO2, MARCKS, SERPING1, MLKL, C1QL1, TNFSF10, DDX60L, NOS2, MYD88, CXCL11, PLAAT4, SLC51B, THEMIS2, B2M, CCL19, COXFA4L3, CPT1A, BTC, MICB, CRP, IL1R1, SLC25A28, TRIM69, APOL3, BST2, CSF1, ENPP1, SAMD9L, TMEM140, SECTM1, ADPRS, NEURL3, IFI30, B4GALT5, CD274, SLC1A1, DENND5A, HERC5, VEGFC, GBA1, IL15RA, MX1, GAK, CD38, IFNGR1, IFIT5, MAP3K14, RTP4, PIM3, MAB21L2, TLK2, SOCS3, GSDMD, EXT1, SLFN5, GBP2, GPX2, IFITM1, CACNA1I, STAP1, ABTB2, ANGPTL1, ERAP2, GCH1, BTN3A3, CCL5, IFIH1, PI4K2B, LGALS9, IFNLR1, CCDC92, THBD, BTN3A2, SAMD9, XAF1, HSH2D, STEAP4, TGM2, LY6E, SUN2, SNN, LPCAT1, CLEC4E, HDAC5, FKBP5, YLPM1, CASP10, PXK, TNFRSF10A, SAMD4A, RIPK2, LGALS3BP, BAZ1A, CD74, AMPH, LMO7, PARP14, MS4A4A, RET, TLR7, MOV10, JAK2, WARS1, EHD4, LGMN, TMEM106A, PSME2, NMI, ADM, CRY1, CNP, PADI2, IFI16, AQP9, SSBP3, PARP9, IL6ST, DDX60, PFKFB3, ABCA9, MDK, TYMP, MT1X, IFI6, TRIM14, LIPA, TIMP1, RASSF4, GK, SAMHD1, BAG1, NUB1, SERPINE1, TNFSF13B, PABPC4, NDUFA9, SLC16A1, MASTL, APOBEC3F, CIMAP1B, GTPBP1, SEMA3B, HEG1, MSR1, SCIN, DEPP1
Column: ppat.1010464.s008.xlsx-Table_2_ISG_gRNA_Library-Gene_name; ppat.1010464.s009.xlsx-MAGeCK_MLE_output-_WT-Gene; ppat.1010464.s009.xlsx-MAGeCK_MLE_output-STAT1-KO-Gene
Caption: additional 24 NTG controls, for a final list of 1,266 gRNAs targeting 414 ISGs (**S2 Table**)  ISG guide RNA sequences.(XLSX)  Click here for additional data file

Genes (413): IL15, APOL2, JADE2, WHAMM, B2M, GEM, COXFA4L3, PARP10, IFI16, PADI2, SAMD9L, NRN1, TNFSF13B, BTN3A2, CTSS, DDX3X, CRY1, MX1, CLEC4D, SOCS3, TRIM69, IL18BP, FFAR2, VAMP5, SNN, MOV10, PSMB9, IMPA2, FNDC4, SOCS1, CASP1, RIPK2, STEAP4, EIF3L, SLC15A3, IFI44, GBP4, HSH2D, LAMP3, PRKD2, RPL22, NDC80, CNP, BST2, HERC5, PLIN2, GLIPR2, CIMAP1B, ALDH1A1, PSMF1, DENND5A, GBP3, PLEKHA4, CCL5, SSBP3, CASP4, CHMP5, ANKFY1, BUB1, LGMN, IFI30, SPSB1, SQLE, HELZ2, CDK18, CLEC4E, HAPLN3, RASGRP3, RSAD2, DEFB1, NCOA7, OPTN, CTSL, PSMB10, CD163, TXNIP, SCO2, ABLIM3, BCL2L14, PFKFB3, NOD2, TNFRSF10A, RASGEF1B, CFB, GDF15, TRIM5, HEG1, TLR3, IL22RA1, PTMA, MCOLN2, ANKRD22, TAP2, MX2, IL6ST, MOB3C, PSMB8, PNRC1, THEMIS2, SAA1, VMP1, SCIN, OGFR, CCDC92, SLC25A30, C4orf33, VEGFC, NID2, CSF1, TRIM31, GJA4, P2RY6, CRP, CCL2, BAZ1A, IFI35, MYOF, GIMAP2, FZD5, CFLAR, N4BP1, TDRD7, ERAP2, ZBP1, G6PC1, BLZF1, ADPRS, NUP50, STARD5, LY6E, SECTM1, ENPP1, UPP2, ARHGEF3, BCL2L13, EXT1, IFITM1, MT1F, ENDOD1, NEURL3, CCR1, TRIM56, OAS2, SAMD4A, ZCCHC2, NOS2, TAPBPL, MICB, FST, CD9, ADM, BLVRA, ANGPTL1, SLC16A1, CES1, ST3GAL4, FUT4, CD274, CD38, IDO1, NT5C3A, RNF19B, RTP4, RTCB, LGALS9, TRANK1, MVB12B, ZC3HAV1, RNF213, PHF11, AQP9, CXCL11, MSR1, SERPINE1, MARCKS, MYD88, C17orf67, FAM241A, NUB1, GCH1, NDUFA9, DCP1A, SEMA3B, FKBP5, TRIM25, PARP9, PRAME, TNFSF10, SLC1A1, NMI, RGS1, EPSTI1, CMTR1, GALNT2, TLK2, PLAAT4, OASL, ATP10D, ADGRE1, WARS1, NAMPT, STS, SPATS2L, RNF24, TRIM38, IFIH1, PMAIP1, APOL1, MTHFD2L, PXK, CACNA1I, STAP1, NAPA, BTN3A3, JAK2, ADAMDEC1, IFIT1, IGFBP2, ABTB2, CPT1A, SLFN12, CASP8, SLC51B, CD74, TRIM14, LGALS3, TF, IFNLR1, LGALS3BP, TMEM51, KIAA0040, RBM25, GLRX, GBA1, GBP5, ERLIN1, ZNFX1, IFI27, PML, IFITM3, BAG1, C1QL1, ANXA2R, SUN2, MT1M, OAS3, MLKL, DUSP5, LPCAT1, SIRPA, CYTH1, IFIT5, TREX1, ATP10A, HERC6, XAF1, CASP7, BTC, SAT1, MASTL, ARG2, IL1RN, RNASE4, C1R, GBA3, PARP12, CXCL9, LMO7, AMPH, LMO2, ISG20, TNFAIP3, SAMHD1, CCL8, CCNA1, HK2, MDK, PUS1, CCL19, DDIT4, MUC16, PDGFRL, RAB27A, PI4K2B, USP18, GBP1, GTPBP1, IL15RA, DHRS2, ALYREF, TLR7, RIMKLB, SLFN5, GTPBP2, GBP2, GZMB, SAMD9, CCND3, TAGAP, PLA1A, FLT1, SPTLC2, PNPT1, GPX2, TAP1, IFITM2, HPSE, CD69, CLEC2B, MT2A, BCL3, CEACAM1, C1S, PARP14, CASP10, AIM2, PIM3, GAK, BTN3A1, RASSF4, LCN2, TMEM140, GMPR, DYNLT1, SERPING1, DHX58, MT1H, GK, IFI6, ULK4, IFNGR1, NLRC5, HDAC5, APOL6, PDK1, ACSL1, FBXO6, TYMP, PABPC4, GCA, MS4A4A, MAB21L2, TMEM255A, YLPM1, PLAUR, LAP3, DDX60, TGM2, C6orf62, SCARB2, FNDC3B, LIPA, S100A8, APOL3, CDKN1A, ODC1, TOR1B, CX3CL1, RNF114, TRIM21, DDX60L, ADAR, LRG1, LDLR, IL1R1, UBE2L6, TMEM106A, PPM1K, SAV1, MAP3K5, CMPK2, OAS1, SLC25A28, DEPP1, SOCS2, IFIT2, EHD4, GSDMD, TNFAIP6, MAP3K14, TIMP1, APOBEC3A, TMEM268, PSME2, RP2, APOBEC3F, THBD, CYP1B1, GPATCH11, MT1G, IFIT3, RETREG1, UNC93B1, RET, TRIM34, CXCL10, AKT3, AHNAK2, SERPINB9, PTPRH, UBA7, CD80, DTX3L, PCGF5, IFI44L, IL17RB, B4GALT5, CDK17, TRIM22, MT1X, ISG15, MCL1, NCF1
Column: ppat.1010464.s007.xlsx-Table_1_list_of_ISGs-ABCA9
Caption: factors [59], several central Pattern Recognition Receptors (PRRs), and Human leukocyte antigen (HLA) genes (**S1 Table**)  ISGs in screening library.(XLSX)  Click here for additional data file

Paper: PMC9041830
